Gene lists read by software from the paper's tables and supplementary files (Rummagene). Names were converted to human gene symbols, whatever the organism studied; row order is not kept.

Genes (504): ID3 CEBPA CCNL1 FAM222A CTNNA3 EPC2 MARK2 KCTD15 PAIP2 MPPED2 MEF2C SIX2 ACTN4 LRFN5 PRRX1 GATA3 MEIS1 SOBP EOMES GATA4 ZNF608 ZFP36L1 KCNH5 GNB2 CADPS NRG3 OVOL1 NOVA1 HNF1B LMX1B PHACTR2 PCDH10 FEZF2 ARX FOXD2 RRAGC MSL2 INSM1 EBF2 GABRA1 SYPL2 IGSF9B FOXL1 DPYD FOXO6 ZIC3 ZRANB1 LTBP3 CELF2 DMRTA2 IGF2BP3 C10orf67 HOXD13 FGF12 TFAP2A NOL4 WDR7 MAGI1 WNT1 TRA2B SMARCD3 HCN1 NR2F1 CBX8 GRM4 FGF14 PCDH1 IGF2BP1 ZBTB43 ADRB1 DAB2 FZD2 TRA2A SLF2 HOXA3 LMO4 CDH22 FGF8 RGS7BP ANO4 ADAMTSL1 TMEM121B MSI1 NKX1-1 ABL2 ARK2C RBM27 POU3F1 RASGRF1 OTX1 PTGER3 LHX9 SLITRK5 SFRP1 ACACA BCL11B HNRNPH1 KCNJ3 ZNF536 ATP5MC2 CLINT1 TBCA NHLH2 NFIA MYCL PRDM16 GABRA4 LRP1B OLIG2 ABTB3 CA10 GRIN3A IRX1 PTPRD PPFIA2 TSPAN9 NR5A1 NRGN ARGLU1 GREM1 GLRA1 NRN1 BARHL1 SATB2 LHX2 LIN28B EEF1A2 ABLIM1 FOXA1 PRDM13 DMBX1 VAX1 ASXL3 CYP26B1 LHFPL3 CSNK1D SIX3 OLIG3 TFAP2B PAX2 PRDM12 BHLHE22 SALL1 KAZALD1 CDK12 PRRT1 HAND1 PLCB1 SEZ6 ETV1 HS6ST3 UBTF ANK1 MAFB CACNG2 HOXD10 KCNH7 EEF2K KCTD1 LIN28A KALRN TMEM196 INO80 NBEA UNC79 SP4 NR2F2 MED13L MEX3A RARA SLC12A5 MGST1 NTN1 NXPH1 NR6A1 SHOX2 SORCS1 CELF6 NFIB RREB1 CACNG4 RUNX1T1 TCERG1 DLX1 AGAP3 E2F8 ELAVL4 SYT1 RBM39 IRS1 KANSL1 TAC1 SOX6 FBXW4 HES5 LHFPL4 CELF4 SLC35F3 C1QL3 NR4A2 FEZF1 SCG3 NEUROD1 FAXC KDM2A DNAJC22 BMP7 HOXB7 BCL11A CLIC5 FIGN CDH8 KCNJ9 SLITRK1 TBR1 HMG20B DNAH2 KCNN2 CLK3 SS18 EFNB2 BDNF CXXC5 RIMS1 KCNA3 NKX2-3 MYF6 BARHL2 NR2E1 HSPA2 BCL9L SOX5 PAH ASB18 NKX6-1 MSX1 EPHA4 SP9 PDE2A XKR6 CTNNA2 PRKCE GSC FGF18 SCUBE3 DOK6 VWC2 GRM7 BTRC SLC32A1 ELAVL2 FOXG1 GALNT18 RSPO3 SP8 ADGRB1 PAX3 TBX4 MAB21L2 POMC PAX9 KLHL14 PTF1A TMTC2 WDR59 ATRNL1 BLACAT1 NEUROD2 TLX3 TAF4 EVX2 SGSM2 CASZ1 VEZF1 GDF6 NASP AP3B1 MVK TENM4 ZBTB16 HTR1B CCN2 LMX1A HOXC4 HOXC12 ESRRG KMT2E HOXC5 KCNA1 ISL1 RB1 HAS2 NPAS3 PAX5 KAZN DCC PPP2R5A GABRB1 GPATCH2L SCRT2 OSR2 RAI1 ASIC2 FBXL7 FOXA2 HMX2 ZNF710 ONECUT2 ONECUT1 SIM1 KCNH4 PAX6 CDH18 PTPRN2 NPAS4 DBX1 GSX1 KLF7 AHDC1 ZIC2 TWIST2 TRNAU1AP TRIM71 NKX2-2 ADGRB3 PCDH17 ARHGAP15 BCOR ERBB4 CBLN1 IRX3 SPSB4 ZNF804A FOXC1 OSTM1 PLPPR4 SPRY4 FOXN3 ARF6 OTX2 HSD17B12 SKOR2 NUFIP2 SOX4 PBX3 HOXD11 IER5L LHX8 TLE3 ECPAS FGF5 DLX5 DLL1 IKZF1 POU4F3 TBX3 LGI2 POU6F2 ASAP1 KCNMB2 MYO18A TMEM178B ADK TWIST1 BZW1 EN2 HELT LMO1 ZCWPW2 NKX2-8 RNF220 EBF3 PVALB POU3F2 DLG1 CADM1 AATF ZEB2 STX8 MDGA2 SNX17 ID4 ZCCHC7 KLF5 GPC6 KCNQ3 APBA1 PTCHD4 HIPK1 C11orf87 TMEFF2 UNC13A CHSY3 EXT1 GBX2 RHCG EGR3 SHISA9 HOXD3 SLC6A5 ZFHX4 PRKD1 PCDH8 HES1 FZD1 TLX1 WNT6 PHOX2B SKIDA1 PRDM8 TENM3 GRIA1 TBX15 ANKRD52 HECTD3 KCNMA1 WNT7B MARCHF4 PPP2R2B VEGFA SMUG1 PPP1R9A ZNF407 NKX1-2 FOXB1 INVS FOXP4 AIM2 FAM78B PBX1 ZIC4 POU4F2 GRHL2 TASP1 PHACTR3 MAP2K5 ILK FOXH1 TFAP2D SKOR1 U2AF2 FST SPRED3 PITX2 KCNG3 SRRM2 EN1 SLC4A10 DLGAP3 SIX1 IRX5 CSMD3 ZCCHC3 DRGX UNCX TBX18 TMEM234 MBD5 NRXN1 PPP1R1B SKI ZIC5 SALL3 EYA4 RBM14-RBM4 FOXD1 EBF1 RBFOX1 CTNND2 PNCK NOG OTP SHISA7 PUM1 RASAL2 CNIH2 HNRNPH3 SPI1 CRH HAAO ZBTB7A SRSF3 RSBN1 PHYHIPL CDK5R2 CNNM2 DSCAM TTBK1 HOXB3 ADAMTS5 ARHGEF6 RNF150 ESRP1 POU3F3 SLC17A6 DACH1 CRIM1 PDGFRA PAX7 CDX2 C1QL1 HTR6 HDAC8 CALB2
Column: 41598_2025_86705_MOESM2_ESM.xlsx-All_pos-Gene; 41598_2025_86705_MOESM2_ESM.xlsx-All_pos-SYMBOL

Genes (503): ASAP1 GABRA4 PRKD1 NKX2-3 HSD17B12 SCG3 WDR7 EEF1A2 SOX5 XKR6 NR2F1 PHACTR3 DLL1 PCDH10 GRM7 ZNF608 LHX2 ELAVL2 BDNF FAM222A GSC NR2E1 NRXN1 CELF4 MEIS1 UNCX EXT1 AHDC1 CRIM1 GALNT18 CLINT1 POMC ARHGAP15 PUM1 AATF VEGFA HOXA3 PDGFRA EN1 SLC17A6 SORCS1 POU4F2 LMX1A RSPO3 PTPRD TSPAN9 PAH HOXD13 TRA2B PBX1 ZCCHC7 MEX3A GABRA1 GRHL2 LTBP3 ESRRG FBXW4 HECTD3 ANK1 EFNB2 EVX2 PCDH17 RRAGC IRX1 GATA3 TBR1 CDH22 NFIA SKOR1 MED13L C10orf67 CADPS ABL2 KAZN BCL9L FOXL1 FOXH1 DLX5 ARK2C OSR2 ADAMTSL1 FOXC1 FOXD2 MYCL DMBX1 SLITRK1 DNAJC22 HES5 PAX5 PRDM12 FGF14 TMTC2 IRS1 MAP2K5 KCTD1 ADGRB3 SALL1 ZIC4 KANSL1 PCDH8 PDE2A FOXA2 ADK WNT6 HNRNPH1 NOVA1 NKX2-8 FOXD1 ABTB3 ZIC5 SMARCD3 OVOL1 PAX9 HNRNPH3 RUNX1T1 IGF2BP1 EPC2 ANO4 NRN1 FGF8 PRDM8 UNC13A ZCCHC3 NXPH1 ASB18 CCN2 VEZF1 HOXB7 EEF2K GREM1 GRIA1 BCL11B EBF3 DMRTA2 PNCK TMEM178B OTX2 IRX3 MARK2 EOMES LMO1 AIM2 PLCB1 ZBTB7A CLIC5 NKX2-2 UBTF IKZF1 ZBTB16 NTN1 PAIP2 CELF6 C1QL3 PAX3 FGF18 TMEM121B ZNF710 HOXD11 NRGN NEUROD2 CDX2 TMEFF2 PPFIA2 TAC1 LMO4 SP9 DBX1 TRNAU1AP ID4 SLITRK5 POU4F3 GRM4 MAB21L2 ID3 NR6A1 NRG3 SNX17 GRIN3A KCNA3 CDH18 EN2 RSBN1 IGF2BP3 SKI RGS7BP RBM14-RBM4 C11orf87 EBF1 GPATCH2L RAI1 NR5A1 SIX2 ZBTB43 TENM4 TMEM234 TBCA TLX3 MVK RASGRF1 GSX1 SIX1 FAXC ASIC2 DLX1 SLC6A5 TAF4 PTF1A PHYHIPL CXXC5 KCNG3 SHOX2 BHLHE22 SFRP1 KCNQ3 RARA TFAP2D HIPK1 MSX1 SLC4A10 FOXG1 ATP5MC2 KCNMA1 RB1 ZEB2 SMUG1 WNT1 SHISA7 TMEM196 PHOX2B SYPL2 HMG20B CRH NKX1-1 CCNL1 NOG LRFN5 FZD1 TFAP2B SHISA9 SLC12A5 ESRP1 HES1 ACACA LHFPL4 TTBK1 EBF2 NEUROD1 GLRA1 PTGER3 HELT TBX4 DACH1 OLIG2 MPPED2 SP4 ZFHX4 ARHGEF1 POU6F2 IGSF9B DLG1 AGAP3 ARF6 FST SRRM2 OLIG3 PRRT1 MAFB KCNJ3 CYP26B1 WDR59 RNF220 PAX7 PVALB CSMD3 FEZF1 PITX2 FOXO6 SPSB4 ARHGEF6 ABLIM1 SLC32A1 FOXA1 ZCWPW2 DOK6 KCNH7 ERBB4 MSL2 FGF5 KCNH5 SIX3 POU3F3 TRIM71 STX8 RNF150 SALL3 HAS2 FOXP4 RBM27 CDK5R2 NKX6-1 E2F8 ZIC2 PRKCE SRSF3 NPAS3 GPC6 SKIDA1 MBD5 PLPPR4 PAX6 MYF6 SATB2 GNB2 TRA2A PTCHD4 CASZ1 PPP2R5A HOXC12 ADRB1 CA10 ILK SIM1 PAX2 FZD2 FGF12 NR4A2 KLF5 TBX3 MEF2C ISL1 DLGAP3 DCC BTRC KCNMB2 ZNF536 VAX1 HOXC4 VWC2 UNC79 PBX3 NPAS4 NASP HDAC8 TLE3 BCOR PHACTR2 HOXB3 KCNA1 SYT1 POU3F1 OSTM1 HOXD3 POU3F2 ADAMTS5 CTNNA2 KLF7 RBFOX1 HSPA2 SPRY4 EPHA4 NBEA LIN28B HAAO KAZALD1 GATA4 C1QL1 INO80 HTR1B PTPRN2 NOL4 CNNM2 MARCHF4 INVS RASAL2 KLHL14 SPI1 SLC35F3 TENM3 ZNF407 LMX1B GABRB1 GDF6 TBX15 KALRN CACNG2 NFIB IER5L NR2F2 BARHL1 CELF2 ZIC3 DSCAM DAB2 CBLN1 SS18 MDGA2 PPP1R9A TLX1 KDM2A CTNND2 CTNNA3 SOX6 PRDM16 OTX1 CADM1 ZNF804A LRP1B LHX9 PRRX1 KCNN2 RHCG CACNG4 FOXB1 HCN1 TBX18 ARGLU1 ECPAS TWIST2 PCDH1 SEZ6 ANKRD52 EGR3 DNAH2 ASXL3 TASP1 WNT7B IRX5 NHLH2 LIN28A MAGI1 SOX4 BARHL2 CDK12 RIMS1 RBM39 FAM78B LHX8 KCTD15 KCNH4 HS6ST3 ELAVL4 ETV1 MGST1 CHSY3 LHFPL3 HNF1B HAND1 SOBP HOXD10 SP8 TWIST1 SPRED3 U2AF2 OTP ADGRB1 CDH8 NKX1-2 HMX2 BCL11A PRDM13 TCERG1 ONECUT1 KMT2E SLF2 DPYD SCUBE3 BZW1 KCNJ9 FOXN3 EYA4 LGI2 ACTN4 ZRANB1 SKOR2 MSI1 ARX CALB2 APBA1 CEBPA PPP2R2B FBXL7 CSNK1D SCRT2 ONECUT2 HTR6 CNIH2 RREB1 FEZF2 ATRNL1 SGSM2 ZFP36L1 INSM1 CBX8 CLK3 GBX2 FIGN AP3B1 DRGX BMP7 HOXC5 TFAP2A NUFIP2 PPP1R1B
Column: 41598_2025_86705_MOESM2_ESM.xlsx-All_pos-ENSEMBL

Genes (752): TLE1 SPR MYCN NPR2 NTRK2 TCF4 DLGAP3 XKR6 ST18 GPD2 BRD10 EPHA5 FERD3L NCOA2 NBEA TLL2 SELENOT DGKI DYSF DOCK10 EIF4G2 SLC25A21 POU3F2 CADPS2 NDST4 NKX6-1 KALRN NXPH1 FAM222A PEX2 ZFPM2 ESYT1 GNAO1 DES MAT2A TMEM114 ADGRL4 USP27X KIF12 PRKG2 KDM2A CDH8 INSC FRMPD3 MEX3B RAI1 BABAM2 PLEKHO2 MSX2 LSAMP DAPK1 MYL6B AP1G1 KCNQ4 SMARCA4 PRDM16 IRX6 CNTN2 ISL1 ARAP3 NEK6 SSPN CDK16 CYFIP2 UBE2O CADM2 TBCA MAML3 RAB11FIP2 CHD3 GABRA3 FAP SLC9A9 GPAT3 BCL11B PRPS1L1 TLE3 MAFB NCKAP5L IDH3A BCL11A NLGN2 CXXC5 U2AF2 MAPK4 MAPRE3 RBMS3 PSD ERI3 OTUD7B CACNB2 OTOF NPAS3 SPOCK2 AFF2 TMEM63B CHN1 C16orf78 ANKFN1 RYR2 RAI2 KIRREL3 DYNC1I2 CYP7B1 CDH11 MRM1 DUSP6 ITPRID1 LRP1B SOX5 SAMD9 MYH7B EPHA4 NFIX NTNG1 S1PR3 RCN1 ZNF618 PIANP PCSK5 SATB2 RIC3 ELFN2 LMBR1L BAHCC1 BEGAIN TNIK HDAC9 IQSEC2 FRYL ZIC5 SRA1 IGSF9B SMARCC2 CUX1 GRM7 RGS6 SALL1 OPCML TTN OGT OLFM1 PPP6R3 ADAM22 TRHDE GOT2 ZNF407 PHACTR3 PRUNE2 GPAT4 LRP5 PAX2 KCNN1 CSMD2 NFE2L1 FRS2 FBXL19 ADGRV1 ZBTB47 SIM1 OGDH KLHL14 CARM1 BCAS3 HGF SF1 KCNJ4 NDUFS4 TMEM184B MRPS28 RFPL4B FAT3 PCDH1 OSBP2 SPATS1 GRIA4 RALY TSPAN15 RAB28 NRCAM CRY2 LRRC4C LMO1 ATXN2 CACNA1C STXBP6 POU6F2 SMAD4 ALX1 MEIOC SMUG1 ARID5B UBR4 MEIS2 FOXP2 SHC1 HOXD3 DSCAM FIGN RNF220 ZNF219 TNRC6A DLK1 AGO4 ARID1B OLFM4 OTUD5 CUX2 CLSTN3 PRKCB SMIM29 DLL4 TUBGCP4 RUNX1T1 ZNF608 FAM78B MYT1L HNRNPD CAMTA1 SIK3 IKZF1 ACIN1 CELF2 NAV2 PHC2 SATB1 PTPRT HAND1 DNAJC14 NFIA PDZRN4 GALNT13 KIAA0825 PCDH10 ONECUT2 AUTS2 SMAD2 PRDM13 LMX1B MAGEF1 MYO18A STC1 PPP2R2B ARHGAP20 LRRC3B SCOC RRAGC C16orf82 UBTF UNC79 RGS7 PMP22 PPFIA2 PPP1R1B CMC1 IFIH1 SEM1 JPH1 GRB14 RAP1GAP FGF14 KCNC4 PRMT3 LARP1 PARD3B SORL1 SMIM21 GBF1 DCLK1 CTNNA3 CACNA1A ARRDC3 OSTM1 HOXB7 CLNK SEMA3D APBA1 VRK2 TSHZ3 IL20RB NACC2 ZFR LMO3 ZFHX3 KIT IQSEC3 FGF11 MLLT3 SMG6 TLN2 ASPA SLC35F3 GRIN2B ASIC2 MRTFB STX1B SCRT2 TAOK3 ANGPT1 DOCK3 MSL1 SGK1 MPPED2 CASZ1 KLHL29 URI1 CCSER2 HTR2C SKAP1 TIFAB XPO7 ANAPC10 RYBP NLGN3 KANK4 CDIN1 PTPN5 PFDN6 RARA PLAG1 DACH1 RBM46 TMEM178B CDK14 BEND7 TCF7 CACNA1G ZFHX4 TCF7L2 NRXN3 WEE1 VCL DSCAML1 CDH2 WNT1 MAZ PTPRG BCOR CMIP MEF2C EBF2 PSAT1 POU2F1 MECOM KIF5A GORAB PLCB4 GABRB3 ETV1 CELF3 MBD6 LDB3 VAC14 ATXN7L3 UNC5C SCN3A EHMT2 ADGRB3 PDCD6IP HOXB3 ANO3 FBXW7 USH2A SOX14 SLF2 DOC2A DICER1 FOXD2 MAT2B EIF5 TLN1 AHCYL1 ARHGAP18 FBLN1 FFAR1 PCDH8 CCDC85A LHX9 PTPRD YPEL3 SETD1A PAH CADM1 PEX14 KLHL28 PBX3 EBF3 RBFOX1 WNT10B ASXL3 DPF1 TENM2 NOVA1 TMEFF2 PRR29 TMEM8B CELF5 POU2F2 RPS6KC1 IL1RAPL1 PTCHD4 DUSP7 FLOT2 IRX3 GLCCI1 ABCB4 ZNF423 UNCX JAG1 SRF TRIO SKAP2 GMPPA SORCS1 BICDL1 WDR72 ZIC4 FASTKD2 MMP2 MYOF ADCY5 GRIN2A BNC2 RORA SYT7 NAA15 EPB41L3 CELF1 CDH23 SON PKHD1 FGFR1 SPEG SUSD4 LRRTM4 SNX17 DBN1 CYP26A1 GALNT5 CCDC178 MYL3 VWC2L GGCX MARCHF3 LRRC7 KCNIP1 KAT5 ACTN1 NR3C2 GRM4 DAB2IP WWP2 NOL4L NOG SGIP1 NEUROD6 CNIH2 PTCH1 PPARGC1A ESRRG MBNL1 SLC24A2 WNT11 ZBTB43 MAP2 C12orf42 SPAG17 ERBB4 GPR137 ANK2 COLQ SGCZ SLC6A9 GBA3 PPARGC1B ZNF521 ZNF106 GABRB2 NOL4 GRIA2 SP7 VIL1 ARHGAP15 CASK CHD4 ZNF18 ZBTB7B UBE2Q1 VRK1 TRPM3 KCNMA1 EBF1 PEBP4 APOB ZBTB20 ZNF827 DPCD GPR61 NAV3 PCDH9 RALGAPA1 UPF1 GLI3 CDK12 GRIK3 KMT2D FAM222B PCDH17 ARL15 CACNB1 GRIK2 EPHA7 ZNF385B SYMPK NFASC ARHGEF9 ANKS1B GCG CALCOCO1 SUGCT HIBADH PLD3 CACNA1E SMARCA2 HDGFL1 AJAP1 GRIA1 APLP2 BTRC IRX1 GRIA3 NRG2 NR5A1 GRM8 RFX1 SRXN1 ACVR2A DAG1 EYA4 EDA CSMD3 TNR ERC2 ARID1A ARK2C SPI1 BRINP3 LHX4 RBFOX3 EWSR1 EFNA3 EVA1C KCNQ1 CADPS SRCAP CD248 CYP26B1 SLC4A10 ADCY6 SYT6 CNTFR KCNIP4 ADAM28 UNC5D PRDM6 RTN4RL1 ZNF362 RYR3 CTDSPL CDKN3 PHOX2B SS18L1 PC ERG HIVEP3 SAMD5 FAM204A RAD50 ESRRA BRPF3 ZDHHC17 STAC GRK2 NELL1 SYNPO RARB SCN2A GRIN3A ETV6 MZT1 ARPP21 ZEB2 SCN8A TBC1D5 PCBP2 TNRC6B ZDHHC22 FOXP4 CC2D2A EPN3 TEAD1 TENM4 AHDC1 MSTN EPHA3 FOXP1 DPP4 ADGRL3 PTGS1 KCNU1 XYLT1 CDH19 LRFN5 DAND5 DRGX CDH7 SPRED3 SCUBE1 THRA TBX18 CTNNA2 MGST1 RANBP17 LHX2 EPC2 BRSK2 DCDC1 FGF5 KDM6B TMCO5A SULF1 NNMT ANKRD52 SP6 TMEM164 ELAVL4 PPP1R9B ATP2B2 CACHD1 TMEM196 ONECUT1 PKM PLP1 DNM1 WNT7A NRXN2 L3MBTL1 PROX1 ZNF574 CBFB SFMBT2 TBX3 PTBP3 KCNH5 IGF1 IL1RAPL2 TBC1D19 SCN5A KCND3 CLINT1 MAPKAP1 CCNT2 ZNF536 DMD TTC29 KIRREL1 UNC80 DENND1A MDK SEPTIN3 SSTR2 RIMS1 MAP3K7 TMEM161B SCUBE3 NTM NUF2 PAX7 COL16A1 DAB1 REEP2 BRD1 ZNF267 OTX2 EPHB1 ZBTB18 HNRNPL VSTM2A GLIS3 HDAC5 APBB1 PHF12 ARB2A ANKRD44 FBXL16 KCNH8 NLGN1 DYNC1I1 TSHZ2 PRKD1 RNF44 ERCC1 ACTRT2 LRMDA HECW2 CHD5 SAMD4A BRINP1 PHF21A EPHB2 NTRK3 SRSF7 GRIK5 KCNK3 DIAPH3 EFNB1 FURIN IKZF2 GRID2 NFIB FHL1 VPS13D ZBTB16 SLITRK3 ZNF385D AGBL4 CLASP2 SYNGAP1 CDCA7 CDK6 PKNOX2 NANOS3 TENM3 SORCS3 LTBP1 ANO4 HOXB6 MMP16 TLE4 NRXN1 CELF4 CDH6 ZFTA GSE1 SLCO1C1 MAGI2 MAP4 CORO1A TCERG1 KCNH7 LCORL NCAM1
Column: 41598_2025_86705_MOESM2_ESM.xlsx-All_neg-Gene; 41598_2025_86705_MOESM2_ESM.xlsx-All_neg-SYMBOL

Genes (752): NCOA2 ZBTB47 KCNN1 PRKD1 OLFM4 ARID5B OTX2 EFNB1 PTPRG ADAM28 LOC124906010 HDAC9 ZFTA KLHL28 RYR2 TCF7 PLP1 RAB28 CLSTN3 ZBTB7B IDH3A WDR72 LRRC4C ABCB4 UBE2Q1 PDZRN4 HDGFL1 NTRK2 RARA DAB1 DLK1 IL20RB PEBP4 RBMS3 TCF4 CDH19 SHC1 GPAT4 TMEM196 FAM204A ZBTB18 TCERG1 SSTR2 PTCH1 TTC29 SMUG1 LRRC3B IQSEC2 BAHCC1 OPCML ONECUT1 HNRNPL HOXB6 C12orf42 ZNF618 HGF GCG BRSK2 NDST4 NUF2 SEPTIN3 CYP7B1 MBD6 TSHZ2 KCNH7 PCDH17 PRDM16 IQSEC3 FOXP2 SKAP2 CADPS SLC25A21 EPHB1 CD248 ZNF106 CDH8 IGF1 GBA3 AJAP1 BCOR CCDC85A PMP22 EPHA3 ZNF536 MMP16 DUSP7 VRK1 DCDC1 SMG6 SLC4A10 SCOC PSAT1 FAM222A KDM6B CSMD3 PARD3B ETV1 ASXL3 PPARGC1B SYNGAP1 SLITRK3 BTRC ADGRL4 JAG1 CHD5 PTCHD4 PDCD6IP FGF5 ZNF574 FIGN XYLT1 ARHGAP20 AHCYL1 ADGRV1 ZBTB43 LRRC7 BNC2 LARP1 COLQ LDB3 WNT11 KCNMA1 RAI2 ACTN1 CACNB1 MPPED2 MAT2A MYH7B ATP2B2 PRKG2 ATXN2 NTNG1 CDK12 NXPH1 DAG1 ARB2A ARID1A TNRC6A PRMT3 ZFHX4 FAM222B KIAA0825 EIF5 PEX14 GSE1 TMEM161B BEND7 DYNC1I2 TSPAN15 DYNC1I1 MRTFB ACIN1 EPHA5 TENM3 BRD10 NR5A1 SFMBT2 XKR6 CBFB PRUNE2 SORL1 SON ERBB4 SRA1 BRD1 IRX3 CXXC5 FRS2 EPB41L3 EPN3 UBE2O PFDN6 NOL4L SPEG APLP2 SSPN WNT1 GRIA1 PSD LCORL VWC2L MAFB GRIN2B SLCO1C1 ZFPM2 MMP2 PRDM13 TRHDE ADGRB3 ARHGEF9 S1PR3 PAH CDCA7 NLGN3 CNIH2 NFE2L1 NDUFS4 OTUD5 NOL4 OGT TEAD1 PRDM6 DGKI PKNOX2 DCLK1 FRMPD3 UNC5D ZNF407 MGST1 ERG MSL1 SRCAP PPP1R1B RUNX1T1 FBXW7 CCDC178 PTPRT MYCN DOCK3 GMPPA ARHGAP15 SETD1A TLE3 LHX9 ARHGAP18 RNF44 NTM TNRC6B ZFHX3 MAGI2 EBF3 PHF12 PC NFIX AP1G1 DSCAM FRYL CADM2 NAV2 L3MBTL1 DUSP6 NTRK3 NLGN1 GRID2 KCNU1 MLLT3 RCN1 PCBP2 ARPP21 RGS7 EVA1C TRIO CACNA1G OSTM1 EPC2 PKHD1 FOXP1 GRK2 CTNNA2 FHL1 DLL4 BRPF3 BCL11B RBM46 ALX1 SYNPO RRAGC MECOM TLN1 ZFR GPD2 PPP2R2B STAC TMEFF2 CAMTA1 CACNA1A CYFIP2 JPH1 MAZ RIC3 PCDH8 GPAT3 ZDHHC22 TBC1D5 CORO1A SP6 PHF21A CYP26A1 RPS6KC1 DAB2IP ONECUT2 NCKAP5L ELAVL4 AFF2 DAPK1 KCNIP1 POU3F2 CADPS2 GALNT5 CNTFR DRGX GRB14 DIAPH3 NR3C2 GABRB2 GABRB3 CELF4 KCNC4 PCSK5 TTN CARM1 SORCS1 URI1 ACTRT2 TMEM184B OTOF SPR MBNL1 ZNF362 PHOX2B GLCCI1 DOCK10 NKX6-1 KIRREL3 MYL3 SGIP1 ZIC4 GRIA4 FERD3L KCND3 OSBP2 LTBP1 SLC6A9 CC2D2A SAMD4A ANO4 RGS6 HDAC5 TIFAB WNT7A ST18 STX1B CUX2 CLNK ETV6 TMEM8B CMIP STXBP6 UBTF FBXL16 RTN4RL1 PKM PTBP3 TLE1 ANKRD44 YPEL3 PHC2 MDK KANK4 ZNF521 CACNA1C CRY2 NNMT MAML3 SULF1 SCRT2 SOX14 ANKFN1 ASIC2 EBF2 ADCY5 LRRTM4 FBXL19 EIF4G2 TMCO5A PRPS1L1 SLC9A9 IRX1 IKZF1 STC1 ZBTB20 SMAD4 MAPK4 ADAM22 BICDL1 DAND5 ZNF827 LRMDA SCN2A CACNB2 GRM4 POU6F2 CNTN2 MRM1 KCNH5 APBA1 ISL1 CCSER2 DLGAP3 RORA PLCB4 VAC14 REEP2 MAT2B UNCX CDK6 CDKN3 DNM1 CLASP2 NOG ADGRL3 ADCY6 ELFN2 MARCHF3 FLOT2 DENND1A SELENOT NFIA CLINT1 RFPL4B AGO4 KDM2A CDH2 ZEB2 AGBL4 KLHL29 BCAS3 ANK2 PBX3 DPF1 WEE1 KCNQ1 RBFOX3 KCNIP4 CHN1 SPI1 TAOK3 ESYT1 ARL15 CMC1 ARID1B SCUBE1 TENM4 ANKS1B SUGCT TLE4 LRP5 PPFIA2 SAMD9 MRPS28 TMEM164 APOB TMEM178B HOXB3 SATB1 CTDSPL SAMD5 SCN3A ZNF219 CELF3 NRXN2 COL16A1 BCL11A SNX17 CASK GPR61 PAX7 MAPKAP1 LSAMP POU2F1 SUSD4 C16orf78 RIMS1 PTGS1 CALCOCO1 SMIM29 UBR4 MAP3K7 GRM8 HTR2C VSTM2A PCDH1 ZBTB16 EFNA3 CELF2 TBX3 SEMA3D EPHB2 DPCD EHMT2 LHX4 THRA PLEKHO2 CELF5 EPHA4 ASPA SMARCC2 IL1RAPL2 IKZF2 LRFN5 SP7 PAX2 BABAM2 TLN2 DMD RAB11FIP2 KMT2D CASZ1 DICER1 HECW2 CDIN1 SOX5 FBLN1 SLC24A2 NLGN2 SEM1 TMEM114 SALL1 ANO3 UPF1 CHD4 SPATS1 PROX1 GPR137 SYT6 LMO1 ZNF267 AHDC1 SGK1 GLIS3 UNC80 USH2A MEF2C IRX6 WWP2 SMARCA4 PTPN5 GRIK2 PHACTR3 ATXN7L3 EDA RAD50 LMBR1L FAP HIBADH TCF7L2 SMIM21 SIM1 CDK14 TNIK ESRRG NRXN1 SRF CTNNA3 MYO18A SPOCK2 LMX1B NANOS3 SYMPK PPP1R9B TUBGCP4 PEX2 FGFR1 BRINP3 U2AF2 ARAP3 TMEM63B PCDH10 EPHA7 CYP26B1 PRR29 CDH6 MYT1L NEK6 XPO7 SKAP1 OLFM1 GRIK3 GNAO1 SMARCA2 RFX1 NAA15 ANAPC10 ESRRA SPRED3 HNRNPD CACNA1E ARK2C SRXN1 LMO3 DACH1 FOXD2 ZNF423 TBC1D19 RNF220 INSC EBF1 APBB1 SMAD2 NFIB ACVR2A EWSR1 NOVA1 GRIK5 GOT2 AUTS2 ANKRD52 TENM2 CCNT2 GRIA2 NEUROD6 NRCAM PLD3 SIK3 GABRA3 GRM7 FGF14 MSX2 UNC79 KIRREL1 PIANP DOC2A POU2F2 CHD3 DSCAML1 ZNF385B PPP6R3 MZT1 HOXD3 RANBP17 MEX3B DES KALRN GRIN2A SF1 USP27X IL1RAPL1 IGSF9B ITPRID1 GRIN3A FASTKD2 ZNF385D MSTN BRINP1 RAI1 ZDHHC17 NCAM1 SCN8A RYR3 VRK2 MYOF KCNH8 FAM78B VPS13D TBCA NPAS3 ERI3 NAV3 EYA4 DPP4 SGCZ DNAJC14 MEIS2 NBEA MAP4 DYSF NRXN3 SLC35F3 ZNF18 CDH23 MAGEF1 NRG2 RARB SRSF7 SCN5A SYT7 C16orf82 MAP2 MEIOC FGF11 DBN1 PLAG1 SCUBE3 RALY NACC2 LHX2 CADM1 TBX18 FFAR1 PCDH9 RAP1GAP FOXP4 WNT10B BEGAIN ANGPT1 OGDH GLI3 SORCS3 ZIC5 NFASC PRKCB KCNJ4 TSHZ3 ZNF608 KAT5 CUX1 HIVEP3 SPAG17 VCL CSMD2 IFIH1 SS18L1 HOXB7 MYL6B KIT RYBP GBF1 MAPRE3 UNC5C CDH11 GORAB FAT3 ERC2 OTUD7B PPARGC1A ARRDC3 NPR2 GRIA3 SATB2 HAND1 TNR PTPRD GGCX TLL2 LRP1B VIL1 ERCC1 KLHL14 CACHD1 CELF1 NELL1 RALGAPA1 KCNQ4 RBFOX1 CDH7 SLF2 TRPM3 KCNK3 FURIN KIF12 KIF5A CDK16
Column: 41598_2025_86705_MOESM2_ESM.xlsx-All_neg-ENSEMBL

Genes (492): UNC13D PTCHD4 FOXA2 HELT RREB1 HOXA3 TCF4 SLC9A1 FOXO6 NHLH2 TPBGL ADGRB3 CASZ1 HOXD3 PRRT1 CNNM2 PAX9 HES1 NEUROD2 WNT10A TCF7 ATRNL1 IRS1 PHACTR2 TWIST2 IFT38 WNT3 NR2F1 TENM4 HOXD12 DMRTA2 RUNX1T1 EEF1A2 TPM1 CD8B TASP1 CADM4 AIM2 EPC2 CDK12 DLGAP3 KCNC4 PDE7B ARIH2 TAPBPL APBA1 PHACTR1 MAML3 FOXN3 ZMYND15 ADAMTSL1 MAGI1 TCF24 BARHL1 FOXB1 FBXL14 LIN7A ANTXR2 RNF220 SLC4A7 SP8 SALL1 AP3B1 IER5L BCL9L PRPF40B FOXF2 ERBB4 DLX2 SHOX2 IGSF9B SRSF3 NPAS3 MAB21L2 HAS2 ZCCHC3 FBXL7 CASK NRG3 ARF6 HOXA2 IRX3 INSM1 PCDH1 TLE3 ZBTB18 PUM1 ABTB3 ZCCHC7 DBX1 SDCCAG8 RSBN1 FOXD2 ZBTB7B HNF1B SMARCD3 CDH13 ZFP36L1 MYO3B NPAS1 TMEM121B AATF CTCF FMC1-LUC7L2 LEF1 HTR6 FEZF2 GREM1 IRF2BPL YPEL3 GPATCH2L CDK13 PGS1 KCNJ4 PIPOX NFIB LMX1B CHIC2 IGF2BP3 NR2E1 LMO1 IRX4 OSTM1 POU6F2 FZD1 ISL2 DRD3 GSX1 ETV1 ZNF536 PAX2 C1QL3 PITPNM2 KCNQ3 JPH4 GLI1 OTP INO80 SMG6 ZBTB16 IRX5 NOL4 WAC BACH2 ZIC2 EN1 HAND1 RFX4 WDR59 KAZN NPAS4 SMARCC2 TMEM178B HAAO CTNNA2 ABL2 LMX1A KCNG3 FOXQ1 KCNQ4 CHKA SERP2 HOXD13 TUT4 PTPRD DLX5 ADK TFAP2D PELI1 SFRP1 ATP5MC2 FGF12 GRIN3A TOX3 IRX1 ESRP1 CSE1L KLHL5 ACACA SKIDA1 DLL1 ZNF608 NTNG2 TBX3 ONECUT2 HAPSTR1 SIX1 MLLT3 RASGRF1 NBEA NEUROD1 GBX2 WDR7 DNAH2 SHISA6 NKX2-3 PALM2AKAP2 KCNJ9 HOXC4 HMG20B HOXB6 NFIA SOX6 CBLN1 LHFPL4 FZD2 CADPS MZT1 CXXC5 PHTF2 DPYD PRDM12 ESR1 PHOX2B TBR1 KANSL1 MACROD1 PPFIA3 DNAJC22 ZBTB43 SIX3 ABLIM1 SLC12A5 MVK IGF2BP1 DLX1 TTBK1 MNX1 DEPDC5 RIMS1 FOXC1 MSX1 SNTA1 BCL11A SRSF1 BARHL2 GDF6 TMEM145 NLGN2 CDH8 KCNH4 EBF1 MED13L KLF12 KCTD15 KLHL14 HOXD11 POU4F3 RHCG TLX1 SPRED3 CA10 PHYHIPL TBCA SIX2 NFAT5 ZCWPW2 TRNAU1AP NRG2 PPFIA2 WNT11 EGR3 OTX1 XKR6 SNX17 SP9 PAX3 ASS1 KLF7 CDK5R2 OTX2 VWC2 MEF2C AUTS2 PCDH17 OLIG2 ZIC4 HECTD3 KLHL29 STOX2 TAF4 GPC6 TFAP2A RRAGC ZNF710 ISL1 PAX5 CLSTN3 IKZF1 LHX9 NR4A2 DMRT3 AGAP3 SCG3 SMUG1 ZFHX4 CALCOCO1 WNT1 TWIST1 NCR2 PAX6 C2CD2L NRN1 RUNX2 TMEM234 TSPAN9 FZD7 KDM2A MEIS2 PITX2 LRRC41 CACNA1E RBFOX2 PTCH1 NXPH1 FOXD1 COXFA4L2 KCNA3 SHISA7 CDK5R1 MEF2D NKX1-1 EYA4 FAM222A GRHL2 ANK1 AHDC1 MGST1 CELF4 SCUBE3 WDR70 LHFPL3 RNF44 SLC44A2 TEAD1 SEZ6 GATA4 OLIG3 TENM3 PPP1R1B HIF1AN CELF3 CBX8 FAM78B HSPA2 SOBP RASAL2 PTPRN2 CTNND2 MYO18A OSR2 SMYD2 UNCX ARID1B SHF SGSM2 DMBX1 PAX7 DLL4 SYPL2 VSX2 HECTD1 POU3F2 KAT6B HOXC5 TMED10 ELAVL2 PITX1 PRDM8 NR2F2 VAX1 GNB2 RIMS4 MYF6 MAFB NOG NTN1 NR5A1 CEBPA TFAP2B POU4F2 FEZF1 C11orf87 BMP7 ODF2 CTNNA3 GATA3 PRKCG EVX2 RGS7BP CCR7 DLX6 THTPA FOXG1 STX8 SPRYD4 HOXC12 FOXH1 ETS1 FST HCN1 PHF21A NKX2-2 ASIC4 TCERG1 WNT10B STAG1 FGF8 HES5 EEF1AKMT4-ECE2 HEY1 GLIS1 NUP214 BZW1 POU3F1 CELF6 SATB1 PEBP4 SKOR1 BLACAT1 SP7 SLC17A6 HIC1 TRIM71 DRGX ASIC2 ZFAND2B SKOR2 PRDM13 MARCHF4 FOXP1 MTCL3 TBC1D5 TBX4 PAH MEIS1 BIN3 HOXD10 MSI1 HHEX CDX2 EN2 NDUFAF3 IQCJ-SCHIP1 EBF3 DDI2 NKX2-8 SATB2 FOXA1 HAT1 UBTF ONECUT1 LIN28B SMARCA4 SORCS1 SLITRK1 WNT6 PRRX1 PRKCE PDGFRA CALB2 RARA PTF1A POMC LHX2 NFIX STMN2 HSD17B12 ID4 GLRA1 KCNN2 SVEP1 UNC79 PTGER3 CCN2 ADRB1 BDNF BCL11B EXT1 KCTD1 PBX3 LGI2 CNIH2 TBX15 POU3F3 SP4 MN1 TBX18 SIM1 OSR1 TLX3 KAZALD1
Column: 41598_2025_86705_MOESM2_ESM.xlsx-Blood_pos-Gene; 41598_2025_86705_MOESM2_ESM.xlsx-Blood_pos-SYMBOL

Genes (491): CCN2 TTBK1 ARHGEF1 PDE7B RNF44 RNF220 RUNX1T1 LRRC41 INO80 TUT4 CACNA1E TEAD1 KCNC4 RIMS4 CALCOCO1 SMARCD3 RFX4 CTNND2 ISL2 FST ARIH2 LMO1 GPATCH2L SHOX2 TLX3 SIM1 ADAMTSL1 HNF1B SLC12A5 POU6F2 SMG6 NKX2-3 GBX2 PALM2AKAP2 FAM222A KCNN2 NRG2 GNB2 NCR2 NPAS1 KDM2A HOXB6 HOXC12 DLL1 RSBN1 POU4F2 NPAS3 FOXA2 SOX6 RRAGC LHFPL4 HIC1 RUNX2 HEY1 ZCCHC3 BCL11B NXPH1 GSX1 SLC44A2 MAB21L2 RBFOX2 CLSTN3 TCF7 TAF4 CASK CCR7 POU3F2 CALB2 DLX1 TFAP2A MAFB ABTB3 EVX2 SPRED3 NTNG2 PRKCG KCNJ9 HECTD1 WDR59 UNC13D MNX1 KAZN LEF1 ZNF608 PAX5 NR2F2 PRDM12 RASGRF1 ESR1 SIX2 IRX3 PITPNM2 KCNA3 TWIST2 EPC2 TLX1 MYF6 PIPOX SP8 SKOR1 FGF8 STMN2 RHCG CD8B NR2E1 BMP7 FOXA1 GLIS1 ARID1B GRIN3A ASIC2 CASZ1 NTN1 ZIC4 TFAP2D ID4 POU3F1 PAX7 ZBTB18 HES5 ADRB1 HOXA2 TMEM234 AUTS2 NDUFAF3 HAPSTR1 KLF7 C2CD2L NOG FBXL7 DBX1 DNAJC22 TCF4 NLGN2 MAGI1 MEF2D ESRP1 LHFPL3 DRD3 TBR1 CSE1L ASS1 FBXL14 RGS7BP IGF2BP1 TSPAN9 IQCJ-SCHIP1 KCNJ4 FOXC1 CDK13 PRRT1 KANSL1 POU3F3 LMX1A HMG20B POU4F3 PGS1 NRG3 ASIC4 PRPF40B LGI2 SDCCAG8 IRX4 CTNNA3 BARHL1 OSR2 DDI2 ARF6 NHLH2 GREM1 GDF6 SFRP1 ABL2 SNX17 ANK1 MN1 DMBX1 OLIG3 CHKA TRIM71 OTP TASP1 PAX9 NEUROD1 GPC6 ISL1 SYPL2 IGSF9B SCUBE3 KAT6B ELAVL2 CNIH2 AGAP3 KLHL29 BARHL2 PTF1A PCDH17 SRSF3 NPAS4 DLX2 ZNF536 PHACTR2 TRNAU1AP MGST1 HSPA2 CEBPA CDH13 OLIG2 CDH8 MEIS1 IRS1 PPFIA2 HSD17B12 FGF12 LHX9 FOXN3 ZNF710 KLHL14 CBLN1 PAH LMX1B RARA RIMS1 ETV1 FZD7 SNTA1 FMC1-LUC7L2 FOXO6 HELT WAC PRDM13 SKIDA1 SP4 CELF6 GLI1 TBC1D5 FAM78B TENM3 PTPRN2 BCL11A SGSM2 FOXQ1 SLC17A6 PBX3 TBCA EBF1 NR4A2 NUP214 SPRYD4 ONECUT2 PTPRD NFIB EBF3 TPM1 PAX6 SMARCC2 MZT1 TENM4 CADM4 ZCWPW2 NKX2-8 ZFAND2B EGR3 IKZF1 FOXD2 C1QL3 MVK STAG1 PAX3 CDK12 KLF12 TOX3 ZFP36L1 GLRA1 CA10 UBTF SLC9A1 ATRNL1 SCG3 NKX2-2 EEF1AKMT4-ECE2 PPP1R1B PDGFRA HHEX DLX6 PCDH1 CDK5R2 SKOR2 SORCS1 PRDM8 PTCH1 SOBP PRKCE FZD1 MYO3B DEPDC5 BZW1 WDR70 DNAH2 MACROD1 EEF1A2 IRX1 LIN28B TMEM121B NKX1-1 SATB2 FOXF2 UNCX TMED10 RREB1 PHYHIPL EN2 PHOX2B OTX2 ZIC2 UNC79 ERBB4 SVEP1 NR5A1 MSI1 SHISA7 CXXC5 PUM1 PHF21A WNT10A FOXB1 DMRTA2 TCERG1 HCN1 ZFHX4 DMRT3 FOXP1 SEZ6 TMEM145 HOXD11 FEZF1 IRF2BPL NR2F1 IGF2BP3 FEZF2 SHISA6 BACH2 BIN3 SRSF1 LHX2 CNNM2 EXT1 MLLT3 ZMYND15 HOXA3 RASAL2 IFT38 PITX2 SALL1 SMYD2 DRGX AHDC1 ATP5MC2 AIM2 FOXH1 ZBTB7B CTCF NRN1 KAZALD1 ACACA CELF3 ZBTB43 HES1 YPEL3 HECTD3 ANTXR2 GATA3 OSR1 MAML3 SIX3 VAX1 EN1 KLHL5 SHF HAT1 KCNQ3 HAAO HOXD10 CDX2 NFAT5 CBX8 CADPS NFIX SLC4A7 SMARCA4 MED13L KCNH4 ABLIM1 TMEM178B DLGAP3 SIX1 AP3B1 WNT1 THTPA TAPBPL POMC CTNNA2 PAX2 HAS2 PEBP4 ZCCHC7 TLE3 KCNQ4 GRHL2 ZBTB16 STOX2 HOXC4 VWC2 SERP2 PTGER3 PELI1 SP9 TBX3 TCF24 NEUROD2 ETS1 PHTF2 APBA1 NOL4 WDR7 MEIS2 SMUG1 ADK ACBD6 DLL4 BCL9L KCTD15 BDNF CHIC2 MARCHF4 FZD2 STX8 JPH4 CELF4 TBX4 AATF INSM1 FOXD1 KCTD1 WNT6 HTR6 DLX5 PITX1 MEF2C COXFA4L2 NBEA VSX2 HOXD3 TWIST1 XKR6 GATA4 WNT3 SP7 IRX5 TPBGL EYA4 HOXC5 PPFIA3 WNT11 WNT10B PHACTR1 ODF2 SLITRK1 DPYD TBX15 HOXD13 FOXG1 HOXD12 PRRX1 OTX1 NFIA TBX18 C11orf87 KCNG3 ONECUT1 TFAP2B CDK5R1 SATB1 HIF1AN PTCHD4 HAND1 LIN7A IER5L ADGRB3 MSX1 OSTM1
Column: 41598_2025_86705_MOESM2_ESM.xlsx-Blood_pos-ENSEMBL

Genes (744): TENT5A ATXN10 KIF21A SP3 PPP2R2B BRD10 HMCN1 HIPK3 KLHL24 SMAD7 CALCOCO1 DSCAM TSHZ3 FASTKD2 WWC1 SALL1 KCNIP4 SATB1 SMARCA2 TIAM1 TBX18 GRIA1 DCDC1 HIPK1 CTNNA3 KIZ CDH23 SEMA3D HTR2C PAGE4 ZNF608 SLC4A10 RPGRIP1L TSHZ2 CREB5 CARM1 WWP2 USH2A LRIG3 BRINP1 WDR25 PLXNA4 THRA SAMD5 NFE2L1 PTGS2 NCOA2 UBAP1 NSD3 SLC24A2 ACIN1 BCAS3 KLF3 CDH7 ZNF219 ASPA CDKN2AIP CSMD3 ANGPT1 TLN2 TMEM161B LRP1B CDIN1 PRDM1 EDA UNC5C CNTN6 NRXN2 GPAT3 PLEKHO2 CTNNA2 BRSK2 POFUT1 VRK2 ANKUB1 GABRB3 BUB3 EPHA4 SORCS1 MLLT3 PROX1 ARHGEF9 SEMA3A CXXC5 INSC CYRIA MMP24 ANAPC5 RUNX2 USP25 SMG1 RAPGEF5 PBX3 STARD8 BIN1 PRPF8 MYO18A GPR26 ATF7 TCF12 POLR3B PTEN ZNF503 TMEM39A GRIN2B NOL4L IRX1 CSNK2A1 TUSC1 FAM168A SRSF11 L3MBTL1 MSRB3 SLC9A9 RASAL2 SAMD4A USF2 ACADSB RFPL4B NEUROD6 PAPPA2 PPM1E OLFM1 DCHS1 UNC5D GLCCI1 POU2F1 DBN1 MACROH2A1 COL5A2 GRIK4 EXOC5 NRG2 MEMO1 PAX5 MVB12B ID4 BEND7 OARD1 FHOD3 MZT1 FOXD2 SYNPO ERC2 CCDC178 ATP9B NDUFS4 KCNH8 PTCHD4 NAV2 LRRC4C BCL11A CTNND2 MSL1 PCCA RBFOX3 SOX5 FRMD3 TRPC4 ADAM28 ADGRB3 HDAC7 CLVS1 CHD7 PAK3 ARB2A MGLL PPARGC1A HES1 SUPT3H CNOT9 RGS7 PKP4 PRDM16 NXF1 DPH6 MYLK2 PPP4R3A TTC28 ZFHX4 MAP2K5 AEBP2 PPFIA4 RBMS3 TOX3 DLL4 ZBTB7B YTHDF2 MBD6 TNRC6B HMGA2 ZBTB34 CALD1 ATXN7L1 HNRNPA3 TES LMO1 HOXB3 CDC42BPA MEIS2 MRC2 TLE3 PBX2 ADGRL4 NTNG1 ZBTB38 ARL15 EIF4A2 PAX2 SLC4A3 SLF1 GGCX SLC9A5 SLC22A17 GRM7 GALNT13 CLASP2 TRIM9 RIMS2 LRBA SKAP1 SLC7A2 CLTA KCTD15 RAB28 NTM GNAS ZNF618 DSCAML1 ZFPM2 MINAR2 ASCC2 CACNA1G KCTD10 CYP7B1 SLAIN2 RC3H2 STARD10 NRXN3 CENPL ATOH1 PHC2 DICER1 HOXB6 PCDH17 ZBTB20 ERI3 DPP4 PREP RORA PPP1R9B CASZ1 IDE GRK2 ADGRL2 HECW2 OTOF CNTN2 CASK FOXP2 VPS54 IPO13 HIBADH EBF2 TENM4 TGFBI AP1G1 ABI1 MEF2C EBF3 AUTS2 ARL5B FAM78B NRXN1 PCDH10 TTC29 DPYD ZNF423 DGKB SHOX2 SPATS1 CAV2 CCDC47 YTHDF3 OPCML INPP4A ZHX2 PARD3 KIRREL1 SP6 BCL6 EIF2D CELF2 ROBO2 FNDC3B ANKFN1 CHD4 ZIC4 SLC25A21 FAP RBM27 CIRSR GPHN DCLK1 LRRC3B GRM8 UBR3 HERC4 CUX1 MPPED2 NCAM1 RANBP17 ADAMTS6 PCSK5 PTPRD RAB11FIP2 MRM1 ACVR2A PTBP2 NRGN ELAVL2 C1orf87 LNPK PLXNC1 ZFR G3BP2 ZBTB18 ADAMTSL1 NAA25 LARP1 SEMA3F ZNF407 EDNRA NFIB ASIC2 CADM2 CDH11 ETV1 GABRB2 FOXN1 RPN1 PTBP1 SNX7 BNC2 WEE1 RREB1 WDR11 ARIH2 PURA MAT2B CELF3 NIPBL SPRY4 RTN3 RBFOX1 UNC79 CAMKMT ONECUT1 PRPS1L1 NFIX VPS13D CHAMP1 PRKD1 ASS1 ERG MAGI2 CTBP2 NR5A2 PAX7 ACTL7B CDH8 FGF18 APC CACNA1D MMP20 EWSR1 FGD4 GPATCH2 CADM1 MITF DENND5B TRHDE DHX15 RARG P2RY1 KLF9 CADPS ASCC3 DAB2 TRPS1 BABAM2 LCOR ZEB2 AGAP1 SLCO1C1 RARB KLHL14 SGIP1 PBX1 EIF4G2 FIGN MLF2 CACHD1 EVA1C FTCDNL1 NAV3 C14orf93 THOC2 CNTFR SLC14A2 CAMK2D SPTBN1 SYNGAP1 MAGI1 BRINP3 ADCK1 EPHA7 ZNF521 LRRC7 PSAT1 MYB R3HDM1 MAPKAP1 KIF1C PKNOX1 ZNF362 BLCAP DCAF8 DACH1 SCN2A ANAPC7 KCNU1 HNRNPA1 SCN8A MED13 MORN5 AMBRA1 CNOT2 SPAG9 LRCH1 TRIM66 WT1 PKNOX2 FOXP1 TTC34 KBTBD8 ALX1 POU6F2 C16orf82 FPGT-TNNI3K EPB41L1 PKHD1 PHYHIPL SKAP2 CHD8 XPO7 EPHA5 ARRDC3 RAD50 LDAH CUX2 KDM2A RIC3 ZDHHC17 RASEF CDH19 WDR72 YAF2 GCG BRMS1L PSMG2 PRUNE2 MEPCE RIMBP2 ATXN7 CDHR3 INPP5J SMARCC2 DDX17 TENM3 TLE1 KALRN ZBTB16 MEIS1 OLIG3 CRACD LSAMP ARHGAP15 FAM229A GLI3 ENO4 NEDD4L HDGFL1 KCNH7 LMO4 NUF2 HDAC9 NOL4 FBXO9 RASGRP2 EPS15 SRSF4 TMEM196 GNG2 GRB7 TBC1D5 DYNC1I1 FBXW7 PEX14 SPOP MGMT SF3B1 GARRE1 CLK1 ASXL1 FFAR1 CDKN3 ADD3 EFNA5 IL20RB ANKS1B SAMD9 CDC6 MGST1 BCL11B CDH2 HNRNPC TCF4 MARCHF3 MED30 CLIP1 ZBTB35 FNBP1L NPTN TENM2 SOSTDC1 ONECUT2 RIOK1 PPP1R1B RDX CNOT6L SMIM21 LINGO1 FAM241A LTBP2 BTRC TMEM114 ZNF621 LHX9 ZNF536 MAP3K1 SPI1 NRG1 SRSF7 RGS6 KLHL29 SLC44A1 ALDH1A1 NKAIN2 MMP2 GRIN3A MAX PTPRG PRDM6 UBE2Q1 RNF220 BEND4 LRMDA RIMS1 AFTPH PAPPA CDK6 PHF21A SPRY2 SND1 FOXO6 CACNA2D2 LMNA KIAA0825 GPR85 RTN4RL1 CAMK2G ARHGEF28 RBM39 VSTM2A PPP1R3A CLINT1 SYNCRIP KCNH1 NELL1 NAA30 TMEFF2 MEST CLK2 DEPDC5 RYR2 KATNAL2 SBNO1 STXBP6 NTRK3 POU2F3 KLF4 RAB3A HMBOX1 HHEX KIRREL3 GRIA4 ABCA4 SOX14 PRMT3 GLIS3 SSPN DUSP6 NR6A1 ZDHHC22 GMPPA ZFHX3 PIK3R1 HIF1AN TNPO1 PCDH9 CELF4 PDZRN4 PLAG1 SLC1A3 TCF7L2 KCNJ4 GRB14 SF1 TOMM40L HGF SUFU TMEM164 MIGA1 OGT ARHGAP20 MAPK10 HNRNPR DENND10 LRRTM4 ESRRG RUNX1T1 DRGX TXNDC11 PTPRB CACNB2 NOVA1 SUGCT RBFOX2 MYOF AHR RGS3 BACH2 EBF1 TMEM8B ARID5B GRID2 SPATA31D1 NPAS3 NR3C2 GBF1 GTSF1L ASTN2 MYH10 LRFN5 GATA2 NLGN1 PALD1 PDLIM4 ANAPC10 DMD RORB NUP160 PTCH1 CNTLN WDR26 ADCY5 SOX6 RFX3 GALNT5 AHCYL1 AHI1 ANO4 PRKN PPP3CA CHD1 RAI2 NRP2 AGBL4 KLHL32 DNAH6 HABP2 MBNL1 TASOR OGDH EPHA3 LDB3 ADGRV1 NCDN MECOM SORCS3 ATXN7L3 TP63 IKZF1 PKIA KHDRBS1 TLE4 GADD45A EPB41L3 CDH5 DMAC1 SMYD2 HOXB7 CBFA2T2 SETBP1 CBFB FGF8 EIF4G1 TMCO5A CREBZF S1PR3 NFIA ARK2C USP5 CXXC4 SOBP ADGRL3 GRIK2 MARCHF6 ELAVL4 CAAP1 ZNF366 FLOT2 JPH1 SRPK1 LMO3 SMG6 TEAD1 SDCCAG8 DLG2 DYRK1A CAMTA1 PCDH7 SYN1
Column: 41598_2025_86705_MOESM2_ESM.xlsx-Blood_neg-Gene; 41598_2025_86705_MOESM2_ESM.xlsx-Blood_neg-SYMBOL

Paper: PMC11791194 (part 1 of 3)
